Paper: PMC11876314
Gene lists read by software from the paper's tables and supplementary files (Rummagene). Names were converted to human gene symbols, whatever the organism studied; row order is not kept.

Column: 41598_2025_88376_MOESM1_ESM.docx-0-Gene
Genes (6): ANXA5, IGFBP7, MMP16, MMRN1, NGF, PLOD2
